Paper: PMC11089003 (part 8 of 10)
Source: Rummagene, which extracts columns of genes from supplementary tables. Genes are given as human symbols even where the study used another organism, and not in the table's order.

Column: 41593_2024_1600_MOESM10_ESM.xlsx-CRM-gene
Genes (718): SPINT2 RB1 CEBPB NIBAN1 PSAP GLIPR1 FKBP2 CD28 SLC3A2 STMN1 MCL1 ARGLU1 ITM2B ATRX YBX3 PYCARD FUCA1 RGS16 NRP2 KLF6 PRMT1 HIF1A MANF CTSD RND3 NFKBID KDM6B EHD1 PTGER4 PNISR LRRC4 GK PNRC1 HP1BP3 TIMP2 CYTH4 LILRB5 RNF144B TECR IRF1 STING1 CNTNAP2 AIF1 CLK1 UBAC2 HSPA5 CCNH CD9 ADRB2 RELB NFKBIZ TOR3A PIK3R1 LIPA CLTC NME1 SCO2 SLC1A3 CAPZB H3-3B OTULINL SERINC1 IFIT1 REL SLC11A2 TUBA1B OTUD1 CCL3 ITSN1 SLC31A2 GABARAPL1 ACY3 GCC2 FOSB BATF DUT EIF5A PLSCR1 CSGALNACT1 TRA2B NRARP GIMAP1 GPR34 GCH1 CDKN1A TRIB1 GADD45B HNRNPA1 RPL13 SELENOK ARL4A ARPC3 RNF130 HMGN3 CD63 HERC5 LIMD2 EVL ACAP2 TFRC YWHAH GRINA CYLD SLC11A1 CCL8 PTGS2 GNL3 BAZ1A YME1L1 RNASE1 PTPN1 IL13RA1 JOSD1 CTSC LBR IL17RA SGK1 SAT1 MAML1 NR4A2 MT-ATP6 CD36 MRPL14 ALAS1 BCL6 TNFAIP6 SQOR MAML2 OLFML3 PTPRC DDIT3 CNPY3 F13A1 DUSP1 LDHA SPP1 PDCD5 GALNT1 ARF4 PDPN NINJ1 RAPGEF2 PPM1G RGS10 EGFL7 MTSS1 HSP90AB1 INPP5D IFI30 CHD9 MAF PPP1R10 OLR1 HNRNPAB EPS15 ZNF652 TNFRSF4 RNF213 KLF2 TAPBP LYSMD2 RABGGTB TNF TM9SF2 LYVE1 LMO2 CYFIP1 IFI16 CD4 MPEG1 FOS POU2F2 ALOX5AP TGFBI HLA-DRA IL1B SAMHD1 ZFYVE16 ENO1 SLC2A3 SELENOS HPGDS PRPF38B SQSTM1 EGR1 SLC25A37 NFKB1 HIVEP1 MTDH TANK IDH2 TNFSF10 RNF13 DIP2A HERPUD1 GNAS GIMAP4 CFLAR TXNIP FCGR1A PTAFR DAB2 KIF20B PMP22 PLAUR MNDA NABP1 LAMTOR4 CCDC50 SCAMP2 CCL4 COMT MEF2A B4GALT1 HMGB1 ATRAID CPVL DENND3 TGFBR1 MTHFS ST6GAL1 NCK2 ADGRE1 SPARC AIG1 FLOT1 STOM RACK1 TUBB MAFB H2AC18 RNASET2 GNPTAB LPAR5 CENPF STX4 AFF3 ACER3 CCT5 JUN RHOB EMB SOCS6 NUCKS1 CASP4 PIK3AP1 TIFA EIF2S2 PLXND1 RUNX1 LAPTM4A CD68 SELENOP GCA OSM CYBB GPNMB MCTP1 SPATS2L ATP8B4 EFHD2 CCL4L1 USP53 CXCL10 DENND11 IL6 SSR4 BLOC1S1 IER3 RPL22L1 DOCK8 SOCS3 NPC1 EHD4 IFRD1 GPR84 CKB PRELID1 SLC4A7 CD14 CD46 TRIM22 PRRC2C CUL1 PCDH12 HES1 ADAM28 PPA1 RTN3 SPRY2 RPS24 TRAF3 RASSF8 MS4A6A CLEC7A NUP62 NIFK HSPA1B ATP5F1E FKBP5 BTG3 SFMBT2 HIVEP3 LIMK2 NPC2 NAIP SNX6 TMBIM6 MIS18BP1 ARFGAP3 HAMP TNRC6B CD86 CCPG1 BCL2A1 PTTG1IP ENTPD1 BID H2AZ1 DNAJB1 PHACTR1 TLR2 C3AR1 SRGN PPP1R15A NFKBIE SYK TNFAIP2 PIM1 SCN9A APBB1IP IGF1 HDGF SNRPD1 IRAK2 SETX GRB2 PSME2 KANK2 PSTPIP2 SRGAP2 SIGLEC1 NFKB2 ZFHX3 SNRPG CANX BCAP31 IGSF6 CD69 SUCNR1 HMGN2 SLAMF7 RSRP1 PAG1 C12orf57 FPR1 IER2 SMCO4 CTSL BASP1 RNASE6 CITED2 PLD3 PDE4B GPR65 ARHGAP21 RAN LAP3 NRP1 QKI TM9SF3 PTPN2 RGS1 ATP6V0B EID1 RERE JUND RBM8A FOLR2 SARAF GRN S100A8 ERP29 SRC SERPINB9 PKN2 GLUL IL6ST PPT1 S100A9 PEA15 LAPTM5 ATF4 ARHGAP24 PMAIP1 LGMN BHLHE41 KCTD12 BIN2 SPRY1 MRC1 SEC61G ARPC5 IL3RA VSIR GTF2I HMGB2 SLC2A6 MLEC TPT1 HSPD1 TYMP FEZ2 EIF1 PPIF XBP1 CST3 AZIN1 FAM53C MFSD2A HSPA8 TTC14 RILPL2 CCL3L1 MAP4K4 NAMPT ETS2 SNX2 DOCK4 EGR2 JAG1 SPATA6 MBNL1 NKTR TNFSF15 SH3RF3 DDIT4 FCHSD2 ELOC CPED1 CCL4L2 CD33 MKI67 CYBA SORL1 APPL1 ARHGAP5 ABCG2 NCF1 SERPINB6 SUSD3 LCP2 LACTB IDH1 OSBPL11 VAMP8 ARHGEF6 SPECC1 NUMB CIMAP1B CREG1 ATM RGS2 SLC7A8 CD99 WLS MTHFD2 FAM107B TNFAIP3 IFNGR1 EIF5 ADCY7 EBI3 TIAM1 EML4 BTG1 CCNL1 STAB1 FRMD4B TMEM107 TLR4 MS4A4A LPAR6 ADGRE2 MKNK1 LUC7L3 HSP90AA1 FTH1 ICAM1 PPP1R15B RPS23 IGFBP4 CEBPD A2M ZFP36L2 TMEM59 PMEPA1 FYB1 CYCS TMT1A TMEM14C BLVRB BTG2 C1QA TPD52 BRI3 NME3 ARHGAP25 WWP1 CXCL8 LYN CHI3L2 CD84 EIF4A1 ID2 PTP4A1 SELPLG EGR3 SERPINB1 MCOLN1 HSPE1 DNAJA1 SYT6 PSMC4 RABAC1 RBM3 CCL3L3 PIM3 SNX11 ELL2 FCGRT BOD1L1 LRG1 RHBDF2 CH25H CYSLTR1 RGS18 COLEC12 IL4R KCNJ2 TOP2A CSF1R DUSP2 KLF3 AGR2 SETD2 CHCHD10 CX3CR1 APLP2 CCL2 ZNF280D OAS1 FRMD4A HSPA1A ZFP36 STAT3 NECTIN2 HLA-A STX7 PLAGL2 IFNGR2 PSIP1 GCNT2 ABCF1 IQGAP2 TNFRSF1B JMJD1C CHCHD7 SCAF11 SLC40A1 CCT2 RAB5A RSAD2 DBI CHST11 SLC7A5 ANKRD44 RASSF4 ABCE1 CLIC4 MGST3 AKAP13 GATM ACSL1 PCM1 TMEM123 IL4I1 RCSD1 TREM2 IFIT2 FFAR2 ETV6 P2RY12 MEF2C IFIT3 DDX5 DDX17 RCBTB2 DPYSL2 CCDC88A SLC16A3 LRP1 TMBIM4 MERTK SOD2 RPL34 SCIN SRRM2 TNFRSF13C ATF5 HLA-DRB1 P2RY13 FGD2 TAP1 CD164 SLC39A10 NFKBIA MYC HTRA1 CD302 SLC8A1 LTC4S CD58 CTSH CALM2 PLEK ATP5IF1 FERMT3 MAN1A1 TBC1D9 PUM3 TAF1D PLK3 GAL3ST4 CD81 MACF1 CAMK2D IVNS1ABP IPCEF1 TMEM176B RPS14 EDN1 TMEM119 ZMAT1 DSE TRIM73 CD44 GLS HLA-DPA1 MIDN PDK4 LPIN2 CD48 SRI CD163 NRIP1 SSBP2 ITM2C ZFP36L1 IER5 MYO1G AP1B1 G0S2 NCKAP1L NDFIP1 CD83 BAZ2B ZRANB2 HLA-B NPM1 SLCO2B1 PLD4 VASP CALM1 DAPP1 MORF4L2 N4BP2L2 ADAP2 DPP7 SON TNIP3 FTL GRAMD1A ARHGDIB CITED4 TMSB10 VMP1 IKBKE NR4A1 TYROBP LY86 CD40 HRH1 TPM1 SERPINA1 SKIL IL1A DDX3Y TLN1 ARHGAP31 IRF2BP2 TSC22D3 SEC61B TP53INP1 UBE2J1 JAK3 DDX21 IL1RN JUNB AXL LYRM4 ANKRD22 APPL2 VPS13C RNASEK NHLRC3 NOL7 CLSTN1

Column: 41593_2024_1600_MOESM10_ESM.xlsx-RM-gene
Genes (1592): RPLP2 ZNF148 IFI30 TLR6 ADGRE2 CD9 IFI16 ATP5IF1 GNA13 XAF1 PSME2 LACTB RPS16 TAF1D B3GNT5 PMAIP1 FGD2 BTF3 ARID1A RERE PHKB ZNF638 ARGLU1 GPNMB ETS2 PTPN2 CLEC7A PRRC2B RPS5 TMEM176B POLR2A BASP1 SIRPA SUSD3 MSR1 TM9SF3 COPA FUCA2 TSPO NCK2 ZNF106 RPL13 GATAD1 BST2 SLC15A3 TENT2 RBM26 SEC11A GPBP1 TTC14 PRR14L MAFG CHD1 RPL35 PRDM2 SEC62 HMGN1 MAF PIK3R1 DST BRI3 MACF1 MYDGF NFKBID TGFBI ATXN1 CD28 PABPC1 GMFG LCOR CD276 ADAM28 HLA-DRB1 CSF3R ARAP1 MRPS5 AAK1 NAGK GAL3ST4 RGL1 MYO1F CSF2RA ELOB POLR2J ATM MYCBP2 SMARCA5 HINT1 DAB2 CANX MAP4K4 CITED2 AKAP9 IDH1 AGO3 U2SURP DIAPH2 YPEL3 PLSCR1 CD84 NDUFB2 NUMB MGAT1 TTC3 TFEC LTC4S KCTD12 LAMTOR4 SBF2 BRD10 PARP9 TMEM107 GUK1 SLC11A2 ACTG1 COX16 NAIP SMARCA1 TOR1AIP2 EGR2 KIF5B PAG1 BLOC1S1 HMOX1 RPL23 ZBTB7A RGS2 AIF1 ZNF280D IL6ST MIA3 JUN ATF7IP2 COX5B RAC1 BAZ1A TUBA1B P4HA1 TNFAIP2 GPATCH8 TRIB1 AFF1 EEF2 NFE2L1 MSL1 POLK CXCR4 RPN2 ZBTB37 NDUFB3 MFSD1 RUNX1 SKP1 COTL1 TMA7 CSNK1A1 TM9SF2 SUB1 ZNF430 SSR3 HELZ FKBP8 NDUFB10 PYGL SIGLEC1 ATP5MC2 SAFB2 RPL5 PPP1R10 MAT2A C3AR1 RPL39 MZT2B RPS11 RBIS TMPO JAK3 MICOS10 NDUFS8 ATP6V1F PIM3 NPM1 ATP5F1D DDX46 REX1BD S100A11 NDUFS7 RPL36 DNPH1 EWSR1 GLUL PRP4K UQCRQ NFKB1 SMC1A COPS9 TLR2 FKBP1A RNMT EHBP1L1 SPAG9 C2 SFT2D2 ATP1B1 PDK4 GTF3A ZNHIT6 NBEAL1 PSTPIP2 ARHGAP24 ALAS1 SDCCAG8 APPL2 ITSN2 SLTM SRSF2 NFKBIA EIF4G3 CLTC RRBP1 XPO1 IER2 TAF10 SOCS3 RBMS1 ARPC1B COX8A TRAPPC1 SF3B6 RPL9 ATP5MF UBE2J1 SSR1 SPATA6 NFKBIZ SELENOH FKBP2 HSPA1B KPNB1 TAOK3 PLIN2 TMEM230 PCM1 ARHGAP21 C6orf62 HLA-DRA DPYSL2 SLC9A9 FPR1 M6PR CREG1 P2RX4 ACSL1 PLXDC2 ARFGAP3 PLXND1 PNN G3BP1 BDP1 TIFA DDIT3 ST6GAL1 OAZ1 CNOT4 PUM1 LCP2 MMP14 TUT7 LIMD2 LAMP2 RPS23 FOSB HLA-DPB1 DYNC1LI2 PJA2 PPIA ARL4A CCL3L3 HERC4 ATP6AP1 EIF5 HIF1A DOCK10 ARHGDIB SF3B5 OSTM1 HSPA9 SLCO2B1 MMP24OS RAPH1 SYNCRIP UBC RGS1 S100A8 PIK3AP1 RHOG XBP1 CD36 UFC1 EIF3K TNFRSF1A FNDC3B UQCR10 ADPGK DNAJB9 ANKLE2 SF1 ZNF326 CTSB TASL SLC16A3 ROCK2 IFI6 IL17RA RBM39 ALDH2 CCND1 ZNHIT1 DRAM1 YWHAZ FCHSD2 RNF149 ATP5MG BTBD7 GPSM3 ARHGAP18 RPL27 TAP1 MTF2 DNAJB11 PRKCA P2RX7 LGALS1 CUTA RPL22 IL1B KDM6B RTN4 PTTG1IP TMX3 ZFP36L2 PDIA6 FUS CTNNB1 VASH1 FRMD4B PGLS NABP1 RPS27 RIF1 GRB2 RPL38 WDR74 ARL4C CTSD CD47 NRIP1 APC POU2F2 PMP22 LUZP1 TRPS1 ATOX1 FCGR2A SFPQ ATP5F1E HRH1 IKZF1 RPS7 RSRC2 NAV3 IFIT2 LY86 TLR7 MAFB CCDC47 PPP4R3A CPM MGAT5 BTG2 HSPA13 B4GALT1 NECTIN2 SRSF1 TCF4 PARK7 NEMF PTBP3 OGT ATP5PD SGMS1 DIP2A PHF14 LDHA ATG7 HSPA5 ESF1 IFRD1 VAMP8 SON TMSB10 CHD4 EPSTI1 RPL10A ZSWIM6 PNISR AP2M1 ACER3 CTSC TMED7 HERC5 KMT2A COMMD6 LY6E FKBP5 C9orf72 RPS26 ITSN1 PTPN12 SOAT1 GAB3 VEGFB ZNF644 LGALS3 EDF1 ADAP2 CHST11 IPO7 RPS15A TAF7 ASAP1 NRP2 TRIM44 HNRNPA3 AXL ZMYM2 C1QB CHD9 HNRNPH1 COLEC12 ATF6 GOLGB1 LILRB4 CH25H STAT2 CREBRF PDE4B MS4A4A BRK1 LILRB5 CHORDC1 DDX5 MCF2L TRAM1 NIPBL ZNRF2 HIGD2A MERTK FBXL5 CD68 IER5 CEBPZ SRGAP2 HLA-DPA1 LPAR6 WWP1 ZNF24 TMF1 SLC25A6 ZNF207 DDIT4 RPL28 GNS TUT4 SUZ12 BTG1 CLK1 DNAJB1 IRF9 RNF111 SORL1 ATXN2 ATP13A3 UQCRH SH2B3 RPS9 VASP NDUFA1 HNRNPA2B1 ATP1A1 DDX24 DICER1 CBL GGA1 RTTN SLC31A2 IFITM3 WSB1 ENTPD1 CKB HNRNPU ZC3H11A YBX3 GPR65 H3-3B SLC2A5 JKAMP PSAP CTNND1 CHCHD7 CCL3L1 ERV3-1 SERF2 ATP5ME SMC5 TAOK1 RPS27A RPS3A AFF3 EBI3 TNFSF10 ACTB TTYH3 ETV5 SPCS3 GOSR1 C5AR1 DMXL2 OAS2 TACC1 ATF4 AMD1 PDIA4 SWAP70 EIF4G1 CYP20A1 APP VMP1 PRPF40A LSM3 CXCL8 ZFYVE16 CD164 CD69 MLEC C12orf75 FSCN1 MT-CO2 CCNT2 CCL2 RSAD2 PLTP SERPINB9 ZC3H13 RPL11 PURB CDK12 ALKBH7 MKNK1 LIPA HELLS RPL37A CHSY1 EIF2AK2 SLC1A5 XIAP SRSF7 MKI67 MDM4 DNAJC13 STOM ADAM17 RAB10 FCGBP HSD17B12 BBLN NBPF1 RPL7A HLA-DRB5 ITGAV IL4I1 ELF1 EIF3H HSP90AB1 MYO9B PPM1K NAA38 CCNI KMT2E SLC25A5 RSF1 ABHD3 HSPA8 PRKAR1A RPL34 ABI1 AKAP17A EPC1 CDC42SE1 MFSD12 PLEK ZNF655 RHOA PPP2R2A KMT2C SYF2 DNAJB14 NUP62 DMTF1 HIVEP3 EGR3 CD58 CFL1 RPS3 CCL4L1 CCT6A ATG12 KLF3 SPRED1 CALU RNF145 WDR43 KNOP1 SLC38A2 SAMHD1 COX6C CD63 RBM6 RAP2B MCL1 EHD4 RPS24 NRP1 KANSL1 SRGN ADISSP SRSF11 TMEM14C RPL27A YTHDC1 PLA2G15 RHOB HRH2 INTS6 FGL2 KCNQ3 RPL15 RPL13A PYURF SKAP2 RPS15 BIN1 SAMD9 TBL1XR1 ARPC3 CCNL1 RICTOR TMEM165 RPL4 PAFAH1B1 CALR CUL1 SVBP IER3 MAN1A1 SP100 DTX3L N4BP2L2 HLA-DQA1 DERL2 RPL29 TNF SKIL UXT PPP1R12A MTHFD2 PHB2 CCT3 RABGGTB TCF12 GNAS SF3B1 RWDD1 ZFC3H1 ZFP36 PPIG CD46 GAPDH AP3B1 ARPC2 TRIR GRAMD1A PCBP1 CEPT1 IL4R WDR83OS HERPUD1 TPT1 EIF3G SEC31A SAMD8 TOP2A MT-ATP6 IFIT3 SLC1A3 ANKRD13D TGFBR1 EPS15 SUGP2 KIAA0232 RPL12 IGFBP4 ATP6AP2 CTSL NCKAP1L LAMTOR1 MT-CYB RBMX NDUFA13 IL6R ROMO1 DAPP1 CCT5 ZNF451 EEF1B2 RPS4X SCAMP4 EIF5B EGR1 TMEM160 TMEM87A NHLRC3 TMEM256 RPS14 EVL PFN1 NDUFB4 MATR3 SUSD6 PEAK1 CAPZB UBL5 MPHOSPH10 FAU GOLGA4 FAR1 STX16 HSPD1 APOL6 MBNL1 PSMD1 GCH1 SYNRG NDUFS5 GTF2I PLA2G7 CELF2 TMEM106A RPS12 COX7A2L NDUFB7 CD93 MTMR4 REL SURF4 RPL35A MPEG1 ARID3A LRRFIP1 POLR2J3 TNPO1 TYROBP ELMO1 USP53 RAPGEF2 STAB1 CD44 PHF20L1 CHD2 UBE3A LAMTOR2 RPL37 ATP8B4 NDUFA3 MSRB2 BTAF1 TIA1 EPRS1 MBD4 ABHD17A YTHDF2 RPS6KA3 NDUFA11 PLAUR MPC2 P4HB USP15 RPL17 HM13 POLD4 PPP6R2 PTP4A1 PTPRE FIS1 JUND SPEN CYTH4 ITPR2 BCL2A1 ASH1L SLC11A1 ATP6V0A1 XRN1 MARK3 CD48 MX1 PRDX5 ETNK1 BLNK CERT1 SRRM2 TMEM258 CST3 TLR10 NPC2 NSRP1 EDN1 ARL6IP1 RPS10 ATRX RDH11 RASSF4 GABARAPL1 CD74 ARHGAP4 PCF11 DUSP1 RC3H1 FAM133B GPATCH2L WDFY3 COLGALT1 AKAP13 FCGR3A DENND3 GGNBP2 CHCHD10 RPS29 SPRY2 DHX36 SENP6 MYL12B TNFRSF1B CD14 COX14 ADAM9 EIF4A1 COX4I1 ATP2B1 SLC4A7 NCOA3 QKI OST4 SNX3 ABCE1 MAGT1 MBP TNRC6B METRNL MT2A CDKN1A GNG7 KDM5A CTSH MED13L HEXB FGD4 FERMT3 YWHAG TARDBP OAS1 NDUFB1 GPR84 PYCARD SLC12A5 FOS MRPL51 LACC1 COX6B1 CCNH PHF20 RNASEK CDV3 TNFAIP3 ANKRD11 PPA1 LPCAT2 ARHGAP25 DNAJC3 COXFA4 SLC25A37 TRIM38 DYNC1H1 SMCHD1 NUFIP2 BAZ1B ARHGAP26 LNPEP FNBP4 LARP4 TMCO1 HNRNPDL HLA-DMB YIPF4 LSM2 RPL3 P2RY6 NOP53 LMO2 MT-ND4 KPNA4 LRG1 KDM2A ANKRD17 WASHC4 BACH1 PTMA HAVCR2 DHRS7 BCL6 H3-3A RTRAF KLF2 TLR4 LGMN AP2S1 ZFAND5 NOL8 TSC22D2 LAIR1 RPL41 CYBB TMEM33 PARP14 DUSP6 RPL18A EIF3L ERICH1 GPR183 SCAF11 IER5L KRT10 HLA-DQB1 MORF4L2 EPB41L3 ACAP2 EPS8 RPN1 HSPH1 RPL19 RGS16 DDX21 PPP1R15A EPB41L2 CLK4 MIDN PLK3 TMEM176A FAM53C IFIH1 PSEN1 CEP170 RNF13 RBM23 CAMK2D NCOA7 SP110 MT-CO3 ATAD2B TRIP11 MYSM1 SETD2 SLC25A3 SH3BP2 RPL10 DERL1 DNAJC2 RPS2 LDHB PAXBP1 STK4 SCP2 AFF4 TOMM7 UBE2G2 ZNF292 EDEM3 FMNL3 NFAT5 TMED5 ATP6V0B OS9 WAC BIRC6 GPX4 SOCS6 SUMO2 CSF1R EIF4B RPL14 PRMT2 PDCD6IP SRGAP1 MORC3 RPL36AL LONP2 PHF3 CD40 DNM1L SLC39A10 IFI44L NF1 CEBPB MYL12A NEDD8 NDUFA2 JTB RPL6 LYVE1 FNIP2 TRIP12 SERINC1 GCNT2 SQSTM1 ARL6IP4 SEC63 HSP90AA1 SCN9A RHOQ SNRNP70 BAZ2B NFATC2IP FKBP15 NUCLEOLIN GON4L SP3 STX7 OAS3 HMGB1 CD163L1 BHLHE41 UBXN4 USP9X LIMK2 HPSE NAMPT ARID4A THOC1 UBA6 PTGER4 SPP1 DDX6 DDT MRC1 ATF6B USP36 DNTTIP2 LRRC8C UNC93B1 ACTR3 APOE MAP3K2 NUAK1 DNAJC4 RSBN1L PRRC2C KATNBL1 CRYBB1 HAMP ST8SIA4 FOXN3 NOP56 NUCB2 IFNAR1 ZKSCAN1 SRSF6 FABP5 TPM3 PRNP ATP6V1B2 TUBB METTL9 SLC3A2 CD7 FMNL1 RASA1 ROCK1 TRMT112 GNAQ TBCA SERPINA1 ATP5PF CHD7 PRPF38B CCNL2 SHFL ANKRD44 WDR26 RASSF8 PTAFR RPL36A DRAP1 RPL32 VPS28 RANBP2 SLC30A7 SRP14 CD4 TMBIM6 SAMD9L CCL8 RBBP6 RNF213 LARP1 SELPLG CSTB USF2 ARL8B GCC2 PIH1D1 FYB1 RPL8 PSMD12 MKLN1 IGBP1 ZRANB2 BRD2 CSNK1D TCF25 RBM25 TGFBR2 EML4 TUBB4B WIPF1 GPRIN3 KIDINS220 ITGB1 SH3RF3 UQCRB DAAM1 PBRM1 GIT2 ESCO1 CCAR1 SFMBT2 BMP2K COX7B CEBPD GGA2 ACY3 LAP3 NFE2L2 CFLAR LMAN1 FUBP1 SPECC1 ETV6 ZEB2 ID2 EIF1 SNX18 DSE SERP1 ACP2 USP34 MTSS1 THOC2 HSP90B1 NR4A1 DEGS1 SRFBP1 JDP2 IL10RA CDC50A PFDN5 TIMP1 DNAJA1 RAB32 KCNJ2 LPP GALNT1 ZNF217 IL1RN STMP1 OLR1 LAMP1 LITAF IL1A ZNF267 ATP1B3 DNAJC7 TMEM259 PTPRC TRA2B SPTLC2 SDF2L1 SETX LILRB1 NIBAN1 SHTN1 ITPRIPL2 C1orf56 LYST DNASE2 ERCC1 PHACTR1 TPR STAT3 ISCU SEC14L1 ADAM10 GNG5 SEL1L C5orf15 ALPK1 RPS6 PITPNB ZBTB1 LUC7L3 TMEM219 ADRB2 IQGAP2 YME1L1 PPIB PICALM TRIM13 MT-CO1 NRDC IRF1 PDIA3 RPS20 MT-ND4L JUNB LAT2 ZC3HAV1 ANAPC11 RPS4Y1 ACIN1 RNF181 RND3 SGK1 CCL4 LST1 COPB1 CACNB4 MEF2C SCIN RNF216 SREK1 TUBA1A RACK1 TAPBP SOD1 LUC7L KTN1 ARHGAP30 GOLIM4 EID1 RESF1 ITGB2 SNRPD2 ARLN AKR1B1 TMX1 TMED9 SELENOS C19orf53 RPL7 BOD1L1 MS4A7 COPE SAT1 UBXN1 EIF3F GABARAPL2 ANKRD12 RPL26 IWS1 ZNF708 VSIG4 LENG8 WDR11 CALM3 FTH1 BPTF CHI3L2 ATF7IP JAK2 FCGR1A CYLD FAM111A RPS25 SCAMP2 SMDT1 ATP5PO ATP5MJ EIF4G2 DDX3X TOPORS NFKB2 ENG IFIT1 TNFSF12 RBPJ NFIC YTHDC2 SLC8A1 HECTD2 ATF5 MYL6 F13A1 CREBZF SUPT4H1 UBA52 KLF6 EEF1D MGST3 SSH2 RPSA TNRC6A CEMIP2 SLC2A3 ZNF791 HSPE1 KIN PUM3 ACSL3 MAML2 MCTP1 CD83 RHBDF2 CXCL10 ERBIN GAS6 COX6A1 DYNLRB1 CTSZ DDX3Y HYOU1 MAP2K2 PCSK7 PTPRJ FRMD4A RPL23A COX7C ISG15 SEC61A1 CCL3 NDUFS6 EMP3 ABCA1 TMEM14B TLR1 EIF4A2 TFRC STIP1 MOB1B ERH IRF7 ADAR NICOL1 TRIM22 MEF2A GRINA RPLP0 NLRP3 CCDC14 APRT SCPEP1 RPL18 BANF1 HLA-E GPX1 NSD3 RPS13 LHFPL2 HLA-B JOSD1 ABI2 PABPN1 SOD2 SNX6 POGZ LBR EPM2AIP1 DOCK4 CD53 TTC17 ZFP36L1 LTBR ERP44 CMTM6 SELENOP GLS TMSB4X VPS13C NKTR DOCK8 PHC3 TRA2A HLA-DMA OSM GADD45B LYN NDUFB5 OGFRL1 RAB6A MX2 TSC22D3 TMED10 SH3BGRL RPL31 UGCG TM2D2 RPS18 RBM33 C1GALT1 RGS10 TPP1 CENPF MS4A6A BCL7C TSPAN4 DNAJC10 S100A9 TRIM27 CELF1 TLN2 EIF3A RBX1 ACTR2 TYMP NCF1 RPL30 PDPN CD86 SELENOW SMG1 IPCEF1 DDX60L IFNGR2 FMNL2 DDX39B HCLS1 ARHGAP5 CAST IRF8 PTPN1 GRN ABR C1QC ARID4B IFI27 ASCC3 SHPRH SRRM1 ARMCX3 AKR7A2 IFI27L2 ZNF37A PNPT1 TAL1 CTSS LAPTM4A OTUD1 ICAM1 ZBTB38 SPARC HMGN3 UBAC2 PIM1 RPL21 GK TGOLN2 SRSF10 NASP HSPA1A NR3C1 DDX17 CTSA IQGAP1 SH3BGRL3 HNRNPAB CPEB4 MESD OGA SMURF2 UPF2 HMGA1 NSD1 HSBP1 MT-ND1 ZFHX3 TET2 STAT1 PHIP MCOLN1 YBX1 NR4A2 RNASET2 ENPP2 FTL CTTNBP2NL RNF19A IFI35 RPS21 RNASE1 CCR1 TLE4 REEP5 ARHGAP12 EIF3E JMJD1C GSTP1 ITGAX APLP2 IVNS1ABP PPP1R15B RBM47 UCP2 CMTR2 SPPL2A AGFG1 SIVA1 HNRNPA1 H2AC18 MT-ND3 NACA IREB2 RPL24 ASAH1 TNFSF13B SDCBP BCLAF1 ZNF800 KDELR2 RSRP1 IFI44 NSA2 RPS19 ZNF721 CCL4L2 PRDX2 MANF NINJ1 LPAR5 SETD5 SCARB2 PCDH12 ADGRG1 ATP5MK YJU2B RNF144B PEBP1 HP1BP3 MTDH UBE2D3 PIP5K1A ZNF91 NDUFB11 RPS8 EP300 ADCY7 CEP350 PKN2 STAG1 HLA-C RPS28 NDUFC1 ATP2A2 HLA-A RBM5 MPHOSPH8 MGAT4A SLC39A1 PELI1 EEF1A1 IKBIP CD163 SRSF5 ARID5B RPLP1

Column: 41593_2024_1600_MOESM10_ESM.xlsx-DAM-gene
Genes (1089): DIPK2A GNB4 SMCO4 PLAU NAIP UQCRH RGS16 S100A11 SYT17 SYTL3 PARP1 ID2 HTRA1 FCGR1A NSD1 CHD1 USP15 CDKN1A SLC38A2 MILR1 STK4 YIPF4 FNIP2 SPRED1 TMT1A NFIA PPA1 CTSA TLR1 KIF20B TXNDC17 TOP2A RBM3 NISCH SINHCAF FILIP1L G0S2 TYROBP EPSTI1 LAGE3 UBAC1 PIK3R1 DENND2D IGFBP4 MPHOSPH8 LST1 YWHAH LILRB5 JUND PCLO TXNRD1 TNFRSF13C FEZ2 ITGB1 TAL1 PLD4 EZR TLR10 ACER3 LPAR5 SRGN GPX4 SLC29A3 RTN4 SCIN WWP1 KDM7A PPM1K PLIN2 ACSL1 RELB ATOX1 EGFL7 MACF1 ARHGAP5 TLR6 RPS5 SLC43A2 BBLN SH3BP2 FRMD4A GABARAPL1 HIF1A KLF6 HNRNPH1 CD53 PPP1R14B AIF1 COPRS LMO4 TWSG1 CHD7 HBEGF CMYA5 INPP5D RSRC2 MYCBP2 CALR MOB1B RASAL3 ZSWIM6 SAMD4A ACAP2 MYL6 IL6ST LRRC4 ALCAM TACC1 EMID1 RHOB RBM39 ARFIP1 PLEKHF2 GLIPR1 SELPLG ZMYND11 RNASE6 AMD1 CTSC ATP8B4 CHMP4B IFI16 NLRP3 MTHFS COX6B1 SCAF11 RPL12 GNA15 CYBA RPL36 CYTH3 PHF20 CCDC88A INKA1 POU2F2 RPN2 ATP5MC3 PRKCB C12orf75 PTPN2 GAK IRF2 PPIG TP53INP1 TLN2 LITAF SMURF2 CASP1 CHCHD10 ENTPD1 PTGER4 PIH1D1 TNFRSF1A ITGAM RTCB NCOA4 JAG1 CD2AP GOLGB1 GLDN PLCB2 SLC40A1 RPLP0 GPBAR1 FAM20C RBM6 SCAMP2 STAB1 S100A9 NDUFS6 PRRC2B GSTM2 NACA LGMN IL4I1 DYNLT1 IFI30 MITF SDCBP CHCHD7 SIRPA SPP1 OFD1 SETD2 ZYX VAT1 BTG2 GALNT1 DUT LRRC8C CD4 LEPROT PLCG2 CTNND1 NME1 MGLL OTULINL IL13RA1 MEF2C ATM CD33 SEC61G TIGD4 IBSP UBL3 S100Z CPED1 NINJ1 ALAS1 RPS7 LYL1 WASF2 RHOC LYSET NDUFA1 KMT2C TMIGD2 FUOM ARHGAP12 HP1BP3 POLD4 MS4A4A TLR2 ZFP36 DUSP6 FAM50A REEP4 DIAPH2 PTAFR COX6C LY96 TLE4 ATP6V1D H3-3A MAF CITED2 SOCS6 UGCG SELENOH RBMX NAGK BIN2 CD9 ATP6AP2 SEL1L ATP5MJ MAP4K4 LYVE1 USP2 KLF2 SRRM1 WIPF3 SLC9A9 RNF213 CENPF PTPRG CST3 CCNL1 GASK1B RPS8 AKAP13 USP36 RPL15 SPECC1 IFNGR1 PELI1 ENC1 SON UBC EBI3 PLXDC2 PNISR LRRC39 NICOL1 SCN9A RSBN1L FLI1 TRAF3IP3 AHCYL1 RSAD2 RB1 POMP ZNF467 XBP1 STK17B ARRDC3 PADI2 CAST ARHGAP4 CEBPB NUDT3 EIF1 BLNK SUSD3 SNX13 NRIP1 SERBP1 DHRS7 SAMHD1 IGSF6 RAMP1 FAM13A HSPB1 MEF2A DAGLB COLEC12 MTHFD2 HSPD1 ASH1L AGR2 HSD17B14 AOAH IVD ADISSP KLHDC8B DBI PTMA ZFYVE16 GAS7 BPTF ADGRG1 CMIP ELOC SUCNR1 APOC1 TOR3A IGF1 PPP1R10 MRPL41 CCDC50 HLA-DMA SVBP PDLIM2 PTGS1 FTH1 BHLHE41 DNASE2 NAGLU ACAA2 MERTK COX8A PCM1 SH2B3 BRI3 HMGB1 H4C3 CCND1 ERP29 SYK XAF1 P2RY13 SF1 AMDHD2 MBP TMEM106A VEGFB MLEC BCLAF1 FAM107B LDHA ELF2 ANXA2 SOD2 CCR1 CTSL F13A1 TENT5A MDM4 RTTN PTTG1IP TPI1 SMS TNFSF10 RACK1 ARID1A ST6GAL1 CXCL16 IER2 RGS10 ITSN1 ENG DHRS9 ASAP1 PSMA7 HPSE EIF4A1 FGL2 PLXDC1 EID1 EMB ACTG1 OAS1 TM6SF1 EIF2AK2 ABI3 KANK2 CAPZB WLS NPL AKIRIN2 TAF7 PHF14 ROCK2 FAM111A AFF3 PRKCA AIG1 TNFRSF21 PRDM1 CD37 LILRA4 CD300A GNAS THUMPD1 RAPGEF2 NUPR1 ZDHHC14 SH3BGRL RRAGD ARHGDIB PLD3 CD59 RGCC CALM2 KCNMA1 RPSA TNFRSF25 CFLAR C1QC DIP2B RAB3IL1 RHEB CMTR2 IL3RA LPL RBPJ EIF3K MS4A6A PSIP1 SELENOP UBB RGS18 APBB1IP ADGRE2 TNFRSF1B TTC14 ALOX5AP HLA-B DGKZ NPC2 PDPN ZFHX3 DNAJC10 C1orf54 RAP1A EDN1 SFMBT2 ARID5B CD46 SRGAP1 TRIM38 CCL8 SERF2 PALD1 ERCC1 GATAD1 HS3ST1 ALKBH7 MYO1E ANKRD44 GYPC FZD2 PMEPA1 SRSF5 CTSD PFN1 FRMD4B SARAF BOD1L1 MAML1 MIS18BP1 LPAR6 IFT74 SRI CLIC1 SERPINB6 HM13 RERE RPS12 CLN8 CYBC1 GUK1 FABP5 ABCC5 FMNL2 HERC5 ARHGAP21 HSP90AB1 SLCO2B1 NAA20 KDM5A TBCA NEU1 GATM HMGN2 BID IFIT1 NPM1 NASP MKI67 RGL1 RCN3 ITPR2 ITGB2 CELF1 CYTH4 NCK2 MNDA TLR4 BLOC1S2 RICTOR RUBCNL MYLIP HPGDS MMP2 MICOS13 GNG5 TET2 CTSH CD68 LIMS1 HSPA1A APOE CITED4 PLPP1 ATRX TNFAIP2 PYCARD MMRN1 FCER1G PPDPF LPIN2 MIA3 LGALS3 RBBP6 C3AR1 SIPA1 NENF MPDZ RPS28 RESF1 CYSTM1 BCL6 NCKAP1L MBNL1 CSGALNACT1 ATP5MK LYST ELL2 SDSL BAZ2B DAZAP2 PPIA CD99 SF3B1 GK ADA2 AKR1B1 ARL6IP5 PRP4K RGS19 TMSB4X VASH1 CKB C6orf62 TYMP RPL8 GPRIN3 RPS16 CFD OGFRL1 BCL2A1 SLC25A6 PNRC1 S100A8 ZEB2 TBC1D5 LTC4S DISP1 PTCRA TECR COX6A1 VIM N4BP2L2 SCARF1 CCRL2 H3-3B RIN2 GIMAP8 SNX6 PCDH12 COX7C IKBKB SNCA TM9SF2 MPP1 IDI1 FAM133B WASHC4 CTSB HHEX PICALM H1-0 KMT2A PLAT RPL7 SLC15A3 FCGRT FMNL3 CSF2RA MDH1 MSR1 YBX3 FOXN3 AXL LRRC25 ITGAX APPL1 DNPH1 KCNJ5 NIBAN1 ATF6 FCHSD2 TIMP1 HAVCR2 SLC1A3 WAS IER3 RAP2B PLAAT3 OLFML3 ITGA9 SLC11A1 HINT1 DDX5 NDRG2 WDFY3 MPEG1 TMEM52B LDLRAD4 CX3CR1 TMEM59 CD86 P2RY6 ARHGEF40 RPL14 PNN TMEM70 GM2A CHI3L1 DELE1 ATP5F1E MFSD12 MSI2 CD74 CD84 CNPY3 TOR1AIP1 ELMO1 TRIM22 RPS9 GADD45B SFPQ LILRA2 CHI3L2 ZNF24 SYT6 SLC25A3 PDGFA LTA4H DDX21 SKP2 MTUS1 MKNK1 IER5L MAML3 PHB1 ITM2C NRP1 PHIP ATF6B RPL5 PRDX6 RHOQ SLC25A5 ZNF207 CEBPD SLC15A2 ARHGEF6 CHD9 CTSZ TNRC6B DAAM1 POGLUT3 SERPINB9 ZNF652 MS4A7 PPARG ABCG2 GLUL HSPA1B GIMAP6 SERPINA1 SKIL TBXAS1 RASGEF1B PABPN1 PARP14 NAGA OSBPL11 SLC4A7 NOP10 EPC1 ATP6V1B2 LBR LUC7L3 IGSF21 CHLSN COX4I1 SGK1 ZFP36L2 CD69 ATF5 YTHDC2 TMEM119 MTDH HLA-DRA APPL2 COX7A2 SQSTM1 NDUFB2 ITGAV ME2 ZNF791 MRC1 CNOT2 SEMA4D ARRB2 TCF12 MYDGF LAPTM4A TRIM73 TMEM50B S100A13 DDX17 RAB42 ATP2C1 CD180 ST13 KMT2E DYNLL1 PLEK IL1RN LGALS9 FCGR3A LDHB FGD2 NAV3 ARPC5 ROMO1 IDH2 ATP1B3 PTEN TNRC18 TGOLN2 SNX2 ARHGAP22 PRDX1 TREM2 HSP90B1 ADAP2 ALDH2 USP53 PTPRE GPR183 RPS4Y1 FNBP1L GGA1 GPX1 GLA SHTN1 EPS15 SETX ATP6V0D1 CACNB4 RPL7A CEBPA RAB13 YWHAZ ANXA5 SRRM2 TGFB1 ADCY7 PLAUR H2AC18 SLC31A2 PMP22 IRF2BP2 STMN1 ADRB2 NEK6 RNASE1 RBM19 CSTB P3H2 NFIC DEPTOR ELK3 RHOG CHIT1 EWSR1 CD302 NPW NCF4 TSPO UCP2 ZNF217 ZNRF2 ATF7IP TGFBR1 FUS FGF20 GPBP1 MAFB TBC1D9 SSR3 TGFBI LUZP1 TXN APOC2 C1QA ADK JUN ZNF280D P2RY12 CIRBP AP2S1 RPS19 SCPEP1 NMRK1 UBE2J1 LILRB4 GNAI2 TMEM273 SLC8A1 TLE5 TUBB CCL4L2 MRC2 TCF4 SUSD6 NABP1 NDUFS5 CENPC CD36 GSTM3 AP1B1 RPL37A JMJD1C CD48 WDR74 BTG1 UBAC2 UBL5 PKN2 SRSF7 RDH11 SLC7A8 ZNF644 ATP6AP1 RAC1 PEBP1 CXCL10 CGAS PHPT1 TMEM123 CRYBB1 CD58 DENND11 RSRP1 CXCR4 STING1 TNFSF15 GALE PREX1 GTF2I MYO1F RBM5 DOCK4 COX7B PKM POLR2L DOCK8 DCP2 FOSB BRD3 SRGAP2 DERL3 GAPDH RPL39 RCSD1 TMPO GIMAP4 RPL41 ZRANB2 LAP3 NUCKS1 HNRNPA2B1 IFIT2 SAT1 COXFA4 SALL1 PLEKHO1 TPM1 CSF1R GPNMB DDX46 CD151 B3GNT5 IL16 CD63 SMAP2 GPR34 APLP2 CPM YBX1 MIF PDCD5 NIPBL CORO1A SAMD9 GSTO1 RCBTB2 ASAH1 DNAJB1 FTL LARP7 OLR1 SP100 RPL10 FERMT3 TIMP2 CLK1 CD44 NAP1L1 RASGRP3 FOLR2 CYSLTR1 ENO1 MPZL1 ITGB5 AKAP9 RPS2 SIPA1L2 PLA2G7 RYR1 GALNT10 SEC61B CFL1 FXYD5 FABP3 ACTR2 MCRIP2 SFXN3 FSCN1 TNF COX5A TMEM144 COXFA4L3 DENND4C BST2 ZFP36L1 ARGLU1 GIMAP1 GAL3ST4 PSMD8 PEPD CCL2 PCED1B C1QB ZNF689 TOP1 SH3BGRL3 HIGD2A HELZ CAPG PRPF38B PJA2 LGALS1 PDK4 TXNIP TIPE2 CD83 SPINT2 SENP6 HMOX1 MAMDC2 FYB1 CSF3R LAMTOR5 PTPN14 GLRX SSR1 SLAMF7 DIP2A NCKAP5 GNPDA1 COMT SNX18 SPNS3 TBC1D22A ABCC4 WSB1 GIMAP5 PHF3 LIPA LAPTM5 GSDME QPRT SIGLEC10 MARCKS IL10RA CTTNBP2 HCK CALM1 NAV2 TUT4 UQCRB MSRB2 ATG7 S100A1 TIAM1 KCTD12 ADAM28 PPP1R18 C3 SPNS2 EIF5A MGST3 ITM2B ATP5MF GPR84 SSBP2 SGMS1 NME3 TSPAN3 OST4 CYBB CD28 KCNJ2 SESN3 AFF1 ALDOA ACY3 PRELID1 VSIR VPS13C CD163 TMEM154 GPR137B QKI EIF4A2 IGSF10 NKTR NR4A2 CALHM6 TLN1 PTMS ATP6V1F GRK2 RPL28 LAIR1 TRA2B NPC1 HEXB CCDC88B GIMAP7 IFI44L PDXK

Column: 41593_2024_1600_MOESM10_ESM.xlsx-HLA-gene
Genes (670): C5AR1 MTUS1 LGALS9 DBI ZSWIM6 HLA-DQB1 SETX CFD MERTK MLXIPL SERPINB9 PDPN ATM SNX2 IGSF21 ABCA1 HNRNPA3 FCGR2A ABCG2 FCGR3A TCF12 RNASET2 KDELR2 CTSH PLA2G7 HIGD2A EIF3K ERP29 PGK1 GOLGA4 CSGALNACT1 CSF1R RPS6 TLR4 PLTP RPL9 APPL2 ARHGAP5 FABP5 IGFBP4 PTPRE SLC25A6 COLEC12 TNFRSF1A SLC11A1 RPS24 S100A4 ID2 HPGDS EIF3E RPL17 SERPINB6 JUND SUSD3 CTSL RPL36 SLCO2B1 IFI27 CITED2 RPS27A LILRB1 CREM PMP22 EZR HSP90AA1 FRMD4B CXCR4 LPAR6 CEBPA RPL4 MACF1 ADGRG1 RPLP0 USP53 RPL13 SEC62 MEF2A RACK1 NPC2 CCR1 FOS FUS RPL38 DAAM1 KANK2 DNAJA1 ATP5MC2 MAN1A1 CD300A ADRB2 APRT APLP2 MS4A7 RNASE1 SMCO4 CLTC EEF1B2 HLA-DQA1 ATRX ABHD3 TM9SF2 CD48 KHDRBS3 EIF3H MYLIP RPS18 RPL35A PSMB9 SSR4 LAMP1 RAMP1 SIPA1L2 RPS11 MCF2L2 DNAJC10 RBMX FCGR1A FAU SH2B3 RPS23 BBLN EIF4G3 P2RY12 TMEM52B P4HB SLC2A5 HNRNPH1 HLA-DQA2 PRP4K RPS26 ROCK2 TESC GAPDH LCP2 C1QB SORL1 BIN2 ARHGAP12 RPL34 CSTB CALR TXNIP RPS15A TNFRSF1B IL3RA COMMD6 PLAAT3 HTRA1 ATP2C1 IER5L HCK FOLR2 HSPA1A MLEC POGLUT3 CANX RPS5 HLA-DPA1 CCL8 RPL22 RGS12 RBX1 CMYA5 SMC1A PAQR8 ST8SIA4 QKI APOE HNRNPA2B1 EEF1D RPS10 NPM1 LTC4S TMEM156 RPS19 FCHSD2 KCNMA1 MBNL1 AKAP13 CHD7 WASF2 USP15 STK17A TUBB STAB1 SRSF3 TNFSF13B NACA ATP13A3 FAM133B AP1B1 IL18 DUSP6 SMYD3 RPL39 HCST WIPF3 ASH1L TOMM7 APMAP DAB2 C12orf75 RPS4X SEC11C S100B UBE2N NUCB2 SLC9A9 ARHGAP24 PTPRJ ATP8B4 SCIN ATF6 CCNL1 MRC1 RHOBTB3 FSCN1 LYVE1 ZNF90 GAL3ST4 MCOLN1 MPEG1 SSBP2 NAV3 CYSLTR1 HLA-E CTTNBP2NL SCARF1 RPS27 PLXDC1 ATP5F1E HSPA1B RGL1 SLC7A8 UQCRH UBAC2 NBL1 SERPINA1 NIBAN1 EPS15 SGK1 ARHGAP20 SEC11A FXYD5 APOC1 IFI16 B4GALT1 SELENOS RPS3A PPM1K LRRC4 CX3CR1 SNX6 GLUL ANKH RPS20 RNF149 ATP6V0B TRA2B DENND11 ITM2B LILRB5 HPSE ALCAM ACTG1 NRIP1 ASAH1 RB1 CCDC88A RPS7 TAL1 HLA-C NSA2 EPB41L2 RPL13A FGL2 MANF RPS4Y1 XBP1 RPL32 TNFRSF21 TMEM123 GADD45B CCL3 RPL21 RPS12 CYTL1 RPL18A PSMB8 TMEM273 S100A11 HLA-F RPL24 CELF1 CD36 NASP SH3BGRL PADI2 MAML2 ENTPD1 ACTR2 TOP2A ATP1B1 MMRN1 HLA-DRB5 CD9 RPS9 LMAN1 ZEB2 CST3 IFT74 MAF GMFG GPRIN3 CAPZB SSR1 SLC31A2 GPBAR1 PDIA4 RBM39 B2M RPL27 SEL1L SOCS6 VSIR C1orf54 RPS3 PFDN5 RPS2 MGST2 ACTB VDAC1 RIN2 ZNF280D LGMN CD69 WWP1 GAPT VSIG4 SYTL3 FPR1 RHOB ITSN1 SPATA6 TKT CTNND1 NMRK1 C3AR1 BTG2 ANOS1 RERE CD28 EVI2B TPM1 GPSM3 RPS16 CSNK1A1 RPL18 HRH1 BAZ2B PLXDC2 SIGLEC10 RYR1 PDK4 RPL15 CIITA CAPG RPL27A STMN1 PDIA3 FGD4 PRKCA USP36 IL6R SETD2 MGAT5 LSP1 FCGBP VASH1 G0S2 MPDZ RUBCNL CYBB SPCS3 HLA-DRB1 RRBP1 NPC1 RHOC DYNLT1 LAPTM5 CCNI PPIB MEF2C DPYSL2 RND3 HSPA5 ENPP2 ZFYVE16 CKB TMIGD2 DDX17 EGFL7 FAM89A RCN3 LIPA EEF1A1 TGOLN2 COLGALT1 NKTR EIF3G C1QA OLR1 TMEM176B RBPJ UQCRB WSB1 GAS6 CHST11 RPL35 RBM25 RTTN BTG1 TECR RPL28 AOAH OTUD1 RAB3IL1 UBXN1 HLA-DMA P2RY13 CHCHD10 CPVL ADAP2 MAP4K4 TGFBI GSDME ITGAX B3GNT5 RPL3 ALKBH7 MAFB ANKRD12 WLS TMEM119 RPS14 LPIN2 OLFML3 CALU GATM IDI1 CXCL16 SF3B1 SRSF2 ARHGAP21 SON NUDT3 RPL10A MBD4 LYST HCLS1 RUNX1 UBA52 PNRC1 PMEPA1 JAG1 ARID3A GPX4 PLD3 TSPAN7 RPL26 RPS25 PLAT IL6ST BASP1 KLF3 RPL23A CD163 RPSA JMJD1C MSN CSF3R SLC3A2 BTF3 ISCU GSTM3 RBM47 CLEC7A SEMA4D ANKRD11 RPL8 S100A13 FCGRT RPS29 PIK3R1 WDFY3 PNISR CHI3L1 RBM19 RPL12 CD164 ZNF207 NAP1L1 KCTD12 TNFSF10 CD99 HNRNPDL RPL31 APP IKZF1 CCL2 SFMBT2 DHRS7 AFF1 FRMD4A AFF3 PHF20 RPL7 SYT6 NAIP SDF2L1 ADORA3 NCKAP1L HLA-DOA RPL36AL SPECC1 BLNK MS4A6A BIN1 RPN2 PDIA6 CREG1 CCL4L2 RPS27L STING1 DIP2B HSP90B1 HLA-DMB RPL37A RPL11 SCN9A TSPO PPA1 TLR6 ITM2C RPL41 PAG1 DGKZ C3 MKNK1 RPLP1 MTSS1 HLA-A PIM1 SRRM2 RPL37 RPL5 NRP1 DNAJB11 A2M CPEB4 ALDH2 SRGAP1 DDX5 CRYBB1 DDX21 CCND1 FTH1 SCAF11 RPL14 ARL5A CD74 TOP1 NCF4 TREM2 CD63 SLC4A7 DNAJC3 GIMAP5 SGMS1 TACC1 ATP2A2 FOXN3 CYTH4 RPL19 CH25H CALM2 SCPEP1 RPS28 PCDH12 MDM4 HLA-DPB1 CD37 LUC7L3 COX7C SH3BGRL3 PLXND1 CEBPB RPL36A FCER1G NINJ1 LILRB4 MKI67 PJA2 PSME1 TLE4 SPCS2 RNF213 HELZ CKLF GLDN PLAAT4 TLR10 LYZ SRSF7 HLA-DRA RPS13 RPL7A SELENOP RPS8 TMSB10 FKBP2 ARHGAP22 LPCAT2 LGALS1 RPL30 SPRED1 RPS21 SUCNR1 F13A1 IER3 UBB TP53INP1 APOC2 SENP6 VAMP8 CHD9 TMEM154 DIAPH2 SFPQ SLC16A3 M6PR RPLP2 COX4I1 HLA-B NCKAP5 NAGK HAMP FGD2 GPR65 EIF3F TM9SF3 MAFG PILRA PRPF38B CTSB RPL6 AGR2 LIMD2 NOP53 FKBP1A RGS16 ACAP2 RPL10 RPL29 EIF5 IGF1 MAMDC2 HSPA8 ITPR2 RPS15
